Paper: PMC3865592
Source: Rummagene, which extracts columns of genes from supplementary tables. Genes are given as human symbols even where the study used another organism, and not in the table's order.

Column: mgg30001-0246-SD15.doc-0-Symbol
Caption: samples was, respectively, 90 and 63 and the mutation frequency was 73 and 0 (**Fig. S1**)
Genes (6): ABCC3 DNAH9 GNAQ HOOK1 KLHDC1 SMAD9
